Paper: PMC10725456
Gene lists read by software from the paper's tables and supplementary files (Rummagene). Names were converted to human gene symbols, whatever the organism studied; row order is not kept.

Column: 41537_2023_422_MOESM1_ESM.docx-5-Positively_weighted_genes
Caption: and the scores assigned to the included studies can be found in Supplementary Tables **S1**  Supplementary Material
Genes (469): ABCF2, ABCG4, ABRACL, ACADVL, ADCY8, ADCYAP1R1, ADI1, ADIRF, ADRA1D, AKAP12, AKR7A3, ALDOC, ALKBH6, AMFR, ANKRD34C, ANKRD6, ANKRD9, ANO5, AQP1, AQP4, ARG2, ARHGEF40, ARHGEF6, ARL6, ARMCX3, ASCL1, ASXL2, ATP13A2, ATP1B1, ATP2C1, ATP6V0E1, BAALC, BCHE, BCL10, BCL2, BCL7C, BDH2, BEND5, BFAR, BPHL, BPNT2, BRD3OS, BRMS1, BTBD17, BTNL9, C14orf132, C2CD2, C2orf72, C3orf70, C6orf118, C8orf33, CA12, CADM1, CALB2, CAMK2D, CAMK2N2, CARMIL3, CARTPT, CASK, CBFA2T2, CCDC80, CCDC91, CCND1, CD24, CD83, CD99, CDC42EP4, CDKN1C, CDS1, CELF2, CELF3, CENPB, CENPM, CEP112, CERS1, CETN3, CHCHD6, CHRNA3, CHRNA4, CHST8, CHST9, CLDN3, CLK3, CLMN, CLU, CMTM3, CNOT7, COL11A1, COL9A1, COPS5, CORO2A, CPNE2, CRACD, CREG1, CRISPLD1, CSDC2, CSTPP1, CTDSP2, CTIF, CTNNB1, CTNNBIP1, CTSH, CUTC, CXCL5, DCXR, DDAH1, DECR1, DENND2B, DENND5A, DHRS4, DNAH14, DND1, DOC2B, DOCK4, DOK7, DPCD, DPP6, DPY19L3, DTNA, DUSP4, DYNLT5, DYRK2, ECRG4, EDNRB, EGLN1, EIF4G1, EIF4G2, ELMOD2, EML4, ENAH, ENHO, ENKUR, EPHA1, EPHA4, EPHA6, EPHX1, EPHX2, ERC1, ERI3, ERICH1, ERO1B, ETV6, FAAH, FAAP20, FABP5, FAM110A, FAM149A, FAM20A, FAM3A, FAM43B, FAM89A, FANK1, FBXL4, FBXW4, FDX1, FGD4, FGFR1, FH, FNDC5, FUNDC2, FYN, FZD1, GDF10, GFAP, GHR, GLIPR1, GLUD1, GNA12, GPR26, GPRIN2, GPX3, GREM2, GSR, GUCY1A1, GULP1, GYG2, H3-3B, H3-5, H4C13, H4C3, HBB, HDC, HEBP1, HEBP2, HECA, HMGN5, HOMER3, HS6ST2, HSBP1L1, HSDL2, HSPB8, HTR7, HVCN1, ICAM3, IDH1, IDH2, IFIT5, IGDCC3, IGLON5, IGSF1, IL17RB, IL1RAP, INPP5J, ITGA6, JAK1, JKAMP, KCNA5, KCNB2, KCTD12, KIAA0319, KIRREL3, KIT, KLF12, KLHDC8A, KLHL32, KLHL5, KRT31, LAMA1, LATS2, LMO1, LNX2, LONP1, LRCH1, LRRTM1, LYPD1, MAFK, MAGED2, MAP3K20, MAPKAPK2, MAVS, MCRIP2, MEGF11, METRN, METTL17, MGST1, MICOS10, MID1, MIMS2, MIPEP, MLLT1, MMP15, MPZL3, MRPS23, MRPS6, MSRA, MTM1, MYBPC1, MYL6, MYRIP, MYT1, NAB1, NADSYN1, NANS, NCK2, NCOA1, NDN, NDUFB8, NECTIN1, NEFH, NEK11, NEU4, NEURL1B, NFATC2IP, NFIX, NHSL1, NKAIN4, NLGN1, NME6, NPTX2, NRIP3, NRN1, NRP1, NTM, NTPCR, NTSR2, NUPR1, NYAP2, OCRL, ODAD3, OGFRL1, OPLAH, OPRM1, PACSIN2, PAG1, PARD3, PCCA, PCDH19, PCDHB5, PCK2, PDE12, PDE3A, PDE4D, PDE5A, PDGFRA, PDLIM3, PDPN, PGAP1, PGD, PHB1, PHGDH, PIP4P2, PITPNM1, PKIB, PLA2G5, PLCH2, PLEKHG1, PLOD1, PLPP4, PLXNA1, PPP1CC, PPP1R14B, PREB, PRH2, PRKCA, PRMT1, PRRX1, PSTPIP1, PTAR1, PTN, PTPN13, PTPRA, PTPRZ1, QPCT, RAB13, RAB27B, RAB8B, RARRES2, RASGRF1, RASGRP2, RASL10B, RASL12, RAVER2, RB1, RBKS, RBP1, RCC2, RELA, RND2, RNF115, RNF182, RNF185, ROBO1, RPAP2, RPL21, RPS19, RPS19BP1, RPS27L, RSPO4, S100A16, S100PBP, SBF2, SEC11C, SEC61A1, SEMA3D, SEMA3E, SESN2, SH3BGRL, SH3KBP1, SH3PXD2B, SHC1, SHISA6, SLC14A1, SLC24A3, SLC25A18, SLC35D1, SLC41A1, SLC49A4, SLC7A7, SLFN11, SMCO4, SMPD1, SNX10, SNX8, SORL1, SOX11, SPARC, SPCS1, SPHK2, SPHKAP, SPOCK2, SPX, SRGAP2, SRM, SRRM4, ST6GALNAC5, ST8SIA1, STK26, SULT1C4, SURF4, SUSD4, SYNGR1, SYNJ2BP, SYT3, SYT9, TAF6L, TAFA5, TANC1, TAS2R14, TBC1D14, TCERG1L, TCF7L1, TCF7L2, TEAD1, TENM1, TFB1M, TGFBR1, THSD4, TIMP3, TMCC2, TMEM106B, TMEM108, TMEM164, TMEM167A, TMEM229A, TMEM229B, TMEM47, TMEM50B, TMTC1, TMX1, TMX3, TNFRSF10B, TNFRSF14, TNS3, TOR1AIP2, TOX2, TRAF3IP2, TRAPPC1, TRAPPC12, TRIB2, TRIM37, TRIP6, TRPM3, TRPT1, TSC22D4, TSPAN11, TSPAN18, TSPAN33, TTC9, TXNRD3, TYW2, UBE2F, UBE2L6, UNC119B, UNKL, USP53, USP6NL, UST, VCAN, VSIG10L, WASHC1, WBP1L, WIPF3, WLS, WNT4, XYLT2, ZBTB20, ZBTB33, ZC3H11B, ZEB1, ZIC1, ZIC4, ZNF124, ZNF219, ZNF260, ZNF583, ZNF608, ZNF610, ZNF653, ZRSR2

Column: 41537_2023_422_MOESM1_ESM.docx-5-Negatively_weighted_genes
Caption: and the scores assigned to the included studies can be found in Supplementary Tables **S1**  Supplementary Material
Genes (533): A1BG, ABCC8, ABLIM2, ACAD9, ACE, ACKR1, ADAM22, ADAMTS9, ADCY2, ADCY7, ADGRL2, ADGRV1, ADPRHL1, ADRA2C, ADRB1, ADTRP, AFAP1L2, AKAP1, AKAP5, ALCAM, AMZ1, ANAPC5, ANKMY2, ANKRD12, ANKRD36B, ANO7, ANTXR2, ANXA1, ANXA11, AP1S2, AP1S3, ARAP2, ARC, ARHGAP32, ARHGAP9, ARID5A, ARL4A, ARPC2, ARPC3, ARPP19, ART3, ARX, ASB2, ASB5, ATOH7, ATP10A, ATP4A, AVPI1, B2M, B3GNT2, B3GNT4, BAHD1, BATF3, BCL2L11, BFSP1, BICC1, BLOC1S1, BTBD8, C19orf12, C1QL3, C1orf115, C20orf141, C2CD4C, C3orf80, CABP1, CACNA1E, CADPS2, CAP1, CCDC14, CCDC149, CCDC3, CCKBR, CCL28, CD163L1, CD52, CDC6, CDH12, CDKL2, CEMIP, CEP72, CFD, CFP, CHRD, CHRM1, CHRNA7, CHSY3, CIDEA, CNNM1, CNST, COL13A1, COL19A1, COMMD2, COMTD1, COX7A1, CRACDL, CRHBP, CRLF1, CRTAC1, CRYBB1, CSE1L, CSGALNACT1, CTNNAL1, CUX1, CUX2, CYB5B, CYP26A1, DACH1, DACH2, DCLK1, DDB2, DENND3, DIO3, DLGAP2, DLX1, DLX2, DNAH2, DNAJC22, DOC2A, DONSON, DRD1, DRP2, DSE, DUSP2, DUSP23, ECM1, EFNA5, EFNB1, EGR2, EGR3, EIF4B, EIF4E1B, ELAPOR1, EMX1, EPB41L1, EPB41L4A, EPHX4, EPOP, EXO5, EXOC3L2, FAM131B, FAM161A, FAM228A, FANCG, FAP, FBLN5, FBXO31, FBXO40, FDXR, FEZF2, FILIP1L, FIP1L1, FMN1, FOSB, FOSL2, FOXG1, FOXP1, FZD3, GABRA2, GABRE, GABRG3, GALNT2, GALNTL5, GARIN1B, GAST, GCNT4, GDAP1, GDPD5, GFPT2, GK5, GLA, GLIS1, GNA14, GNB4, GNG2, GPR150, GPR22, GPR6, GPR63, GPR83, GPR88, GREM1, GRIP1, GSG1L, GUSB, HAPLN1, HBQ1, HDGFL1, HERC6, HGD, HGF, HLF, HRH2, HS3ST4, HSD17B11, HSPB3, HTR1A, HTR1F, HTR2C, IAH1, ICAM5, IER5, IER5L, IFT172, IGSF23, IKBIP, IL13RA2, IL7R, INKA2, ISCA1, ISLR, ISLR2, ITGA11, ITGA7, JAK2, JPH1, KANK4, KANSL3, KBTBD8, KCNAB2, KCNG3, KCNH1, KCNH4, KCNJ4, KCNMB2, KCNN4, KCNQ5, KCNS1, KCNS2, KCNT1, KCNT2, KCNV1, KCTD16, KIDINS220, KIRREL2, KLF10, KLF7, KLHDC1, KLHL1, KLHL4, KNG1, KRT14, KRT17, KYNU, L1TD1, LAG3, LAMB3, LCE3C, LIPC, LMAN1L, LMO3, LOC730098, LOXL1, LRRC38, LRRC39, LRRC4C, LRRK2, LRRTM4, LSM3, LSP1, LTK, LXN, LYPD8, LZTS1, MADCAM1, MAEL, MAFB, MALL, MAP6, MAPK6, MAPK9, MBD2, MCHR2, MCM3, MDFI, MEDAG, MEF2C, MEI1, MFSD6L, MGAT5, MKX, MMP16, MORN3, MPP1, MPP7, MPPED1, MTCL1, MTX3, MYO15A, MYO19, MYO5C, MYOM2, NDFIP2, NDUFB6, NECAB2, NETO1, NEURL3, NEUROD6, NHLRC1, NIBAN2, NIT2, NLK, NOS2, NPHS1, NPIPB15, NPPA, NPY, NPY1R, NPY5R, NR2C2AP, NR4A2, NRAP, NRN1L, NTNG2, NTSR1, NUAK1, NWD2, OCA2, OLFM4, OLFML2B, OPN4, OPRK1, OPTN, OR14I1, OR2L13, OSCAR, OSGEP, OSTN, OVOL2, P3H2, PALM3, PAOX, PARP2, PASK, PCDH11X, PCDH11Y, PCDH7, PDGFD, PDZD4, PECAM1, PGAP2, PGAP3, PHYHIPL, PIF1, PIGK, PITPNM2, PLA2G4A, PLEKHA1, PMEPA1, PNMT, POC1A, POU2F2, PPM1N, PPP1R1A, PPP2R3C, PRDM8, PRKCB, PRMT8, PRPH, PRPH2, PRSS1, PRSS2, PRSS35, PSORS1C1, PTBP3, PTGER3, PTGER4, PTGIS, PTGS2, PTPRT, PXYLP1, QTMAN, RAB12, RAB7B, RAD54L, RAP2B, RASGEF1C, RASGRF2, RASIP1, RASL11B, RBFOX3, RBM24, RBMS1, RFC3, RGS12, RGS4, RHEBL1, RILPL1, RMC1, RMI2, RNF222, RPRML, RPS6KA2, RPS6KA3, RRAS, RSPH9, RSPO2, RTKN2, RXFP1, S100A10, SACS, SATB2, SATL1, SCARA5, SCG2, SCG5, SCGB3A1, SDK2, SEL1L3, SEMA3A, SEMA4C, SEMA6D, SENP6, SERTAD4, SETBP1, SFMBT2, SH3RF3, SHFL, SHISA9, SKAP2, SLA, SLC16A8, SLC17A8, SLC20A1, SLC22A9, SLC24A4, SLC25A25, SLC25A37, SLC26A4, SLC36A1, SLC37A4, SLC39A10, SLC39A4, SLC4A11, SLC7A8, SLC9A5, SLCO1C1, SLCO2A1, SLIT1, SLIT2, SLITRK1, SLN, SMARCA2, SMIM24, SMIM32, SMIM43, SNRNP27, SNTB2, SOHLH1, SORBS2, SOSTDC1, SOWAHB, SPARCL1, SPATA2L, SPIB, SQLE, STAC2, STARD5, STT3B, STXBP5, STYK1, SWAP70, SYBU, SYCE1, SYDE2, SYT10, SYT12, SYT16, TAC3, TAFA1, TAGLN2, TAMALIN, TBR1, TC2N, TCAP, TCEAL9, TCHH, TCIM, TESPA1, TEX26, TEX47, THEMIS, THTPA, TLE2, TLL1, TLX2, TMEM132D, TMEM145, TMEM196, TMEM200A, TMEM233, TMEM255B, TMEM86B, TMSB15B, TNNC2, TNNI3, TNNT1, TNNT2, TPMT, TRAM2, TRH, TRPC4, TRPV2, TSPAN1, TSPAN13, TSPYL1, TTN, TULP4, TYRP1, TZMP1, UBQLN2, UBR7, ULK2, UNC5D, VCL, VIP, VIPR1, VIT, WDHD1, WFIKKN1, WNT10B, WNT2B, ZACN, ZBTB8A, ZFYVE19, ZMIZ1, ZNF142, ZNF215, ZNF385D, ZNF436, ZNF684, ZNF697, ZNF831, ZNRF4
